Paper: PMC12408822
Source: Rummagene, which extracts columns of genes from supplementary tables. Genes are given as human symbols even where the study used another organism, and not in the table's order.

Column: 41422_2025_1142_MOESM1_ESM.pdf-12-Gene
Genes (7): GYS2, ALDOB, LIN28A, G6PD, PCK2, TTR, APOC3
